Paper: PMC11039673
Gene lists read by software from the paper's tables and supplementary files (Rummagene). Names were converted to human gene symbols, whatever the organism studied; row order is not kept.

Column: 41419_2024_Article_6681.nxml-Table_1-Symbol
Genes (10): ANXA1, CALML5, CDC5L, CTSV, FABP5, LGALS7, LYZ, S100A14, S100A8, TXN
